Gene lists read by software from the paper's tables and supplementary files (Rummagene). Names were converted to human gene symbols, whatever the organism studied; row order is not kept.

Genes (6): CTLA4, IL10, IL17A, IL4, TNFRSF11B, TNFSF11
Column: ijms-20-05154.nxml--Cytokines_and_Mediators
Caption: IL-10 have also been reported to have an inhibitory effect on osteoclast formation [74,75] (**Table 1**)  Major cytokines and osteoclastogenic mediators secreted by T cells and B cells that mediate bone resorption during infection. (RANKL = receptor activator of NF-κB ligand, OPG = osteoprotegerin, M-CSF = macrophage-colony-stimulating factor)INF-γTNF-αIL-4RANKLIL-17IL-10CTLA-4OPGM-CSF

Paper: PMC6834200
